Paper: PMC7214543
Source: Rummagene, which extracts columns of genes from supplementary tables. Genes are given as human symbols even where the study used another organism, and not in the table's order.

Column: fonc-10-00556.nxml--Gene
Caption: **Table 2**  Description of loss of function and recurrently mutated genes identified in 10 hepatoblastomas by exome sequencing and Sanger sequencing (genomic coordinates according to the GRCh37/hg19 Human Assembly): variant data#, mutation type, effect on protein, and prediction of pathogenicityCEP164CTNNB1TERTCX3CL1ACACAARVCFDEPDC5MYH7NOL6KIAA0319L
Genes (10): CEP164, CTNNB1, ACACA, TERT, CX3CL1, DEPDC5, NOL6, MYH7, ARVCF, KIAA0319L

Column: Table_3.XLSX-Sheet1-Unnamed_1
Caption: total of 94 somatic non-synonymous mutations were disclosed (92 variants), mapped to 87 genes (**Supplementary Table 3**)  Click here for additional data file
Genes (87): MFSD2A, TANC2, PTPRO, KIAA0319L, OR11H6, AMBN, CEP290, CX3CL1, IRAG1, TCF25, CTRB1, RTL9, HMCN1, PKHD1, CACNA1A, XDH, THSD7A, DBF4B, ACTR1A, SCN5A, EP300, EGFR, SPTB, TALDO1, SDK1, ACACA, KRT14, CDC42BPB, LNX2, SLC44A1, ERBB4, PIK3C3, DNAH11, DEPDC5, NAV2, CD69, UNC80, TGFBR2, NOL6, GMPS, SLC4A8, ARVCF, CELA1, FABP1, A2ML1, EYA4, ITSN2, AHRR, NAA30, GAS6, FANCB, MYF5, GIGYF2, FLCN, LMBRD1, NID1, ATP2A2, GNAO1, PDE10A, MYH7, CBL, FRMPD1, FRMPD4, CTTNBP2, VPS13B, PLXNC1, CTNNB1, FCER1G, AGPS, MAP2, JPH2, MELTF, IRX2, PIK3R1, MXRA5, CEP164, DARS2, AP3B2, CD34, TSC2, BCL3, CELSR1, CDH5, CFTR, PRMT7, FAM120A, TECTA

Column: Table_6.XLSX-HB33-Supplementary_Table_6a_Detail_of_rare_germline_coding_non-synonimous_variants_identified_in_the_patient_with_congenital_HB_HB33
Caption: mother (information on frequency and pathogenicity scores of the detected variants are available in **Supplementary Table 6a**)  Click here for additional data file
Genes (130): TCF7, SYNE1, LAMP3, C1QTNF12, HMGXB3, ZBTB44, XKR5, OR51S1, KCNE4, AXIN2, E2F1, LARGE1, ZNF334, SCN11A, GRIN3A, URAD, SNTA1, NOXA1, RANBP2, NAV2, CHD3, CECR2, CYP1A1, PYCR1, FAM20C, TBXAS1, C3orf80, PLEC, MAMDC4, OXNAD1, AARSD1, BAZ2B, PDP2, LCN10, KCNK5, IGSF9, MYO9B, SDK1, NCKAP5, PHLDB1, RRP1, WFIKKN1, GPR162, MS4A6E, NEBL, HSPG2, MYOM3, UGT3A1, OR10H3, WRNIP1, OR51V1, POMT2, TESK2, TRIM67, TTF1, CTTN, TRMT10C, ABCC10, PIMREG, HOXB4, ANKS6, OR52N5, BBS1, ZNF239, BRCA2, STK36, KIF2C, NUMA1, LDHD, MICAL2, ABCA3, UBQLNL, NSD3, HOXA4, USP28, BRCA1, P2RY2, CHKA, OR1J1, SMOC2, CDH18, DNAH12, NPHP4, ETV4, DLG1, COQ6, CCDC78, PROB1, FLT1, DMAP1, TRIM42, FAH, SLC25A46, IGHMBP2, PRKAR2A, GOLGA5, SHROOM3, MEGF8, PRRC2B, STRA6, CACNA1E, FUBP3, MMEL1, CELF4, DNAH7, WDSUB1, ASXL3, PDGFRL, MRM1, VSX2, TRAF5, DPYD, SYNRG, SLC9A9, CRYGA, TTLL4, ZNF214, B3GAT1, HSD17B11, INTS13, HOXC4, ZNF473, PRSS56, BICD1, EDRF1, MUC4, SALL1, KRT80, SEC16A, APOB

Column: Table_6.XLSX-HB46-Supplementary_Table_6b_Detail_of_rare_germline_coding_non-synonimous_variants_identified_in_the_syndromic_patient_HB46
Caption: mother (information on frequency and pathogenicity scores of the detected variants are available in **Supplementary Table 6a**)  Click here for additional data file
Genes (133): BPIFB3, MTHFS, TPRX1, ASAP3, DOK3, CBFA2T3, CD68, BECN2, ANKRD36C, RECQL4, MOCS2, NCOA2, PLEKHG1, NT5C1B, FLNC, BSND, CFAP61, FLAD1, SYTL4, NPHP4, DLL3, AGRN, ERCC6L, TUBGCP5, ADAD2, PCDHGA1, FRAS1, RRP9, TTC7B, SBF1, TTN, PREX2, SPAG4, PSMG4, CBARP, EP300, SLC4A5, RNF121, HTATIP2, MAGEL2, AFP, FDX2, TNS1, CARD11, HSPH1, SLX4, PIM1, DCHS1, HSD17B14, NME4, ROBO4, NEFH, STK40, ANKRD30A, ARSD, ALB, ALDOB, MIPEP, M1AP, MUC4, SDK1, CFTR, DYNC2H1, UPK3A, CPT1B, BPIFB4, RECQL5, ITIH3, FAM149B1, ABCA6, CEP95, GART, TBCE, CLXN, GLUD1, ARHGDIA, DHRS2, ASPM, KRT82, HSPG2, TRAPPC9, MUC1, EIF2AK1, DCDC2B, WDR64, DYNC2I2, CCDC66, SCN9A, NPC1L1, FKBP14, OR10K2, SLC47A1, TDRD6, CEP89, DNAH3, LARP4, GALK2, DFFA, CYP1A1, ST3GAL4, AOC1, FREM1, RP1L1, MSH2, ODAD2, ARVCF, CFP, TGIF1, PTBP2, REC8, ATAD2, MTMR11, DNER, UNC5D, ABCB11, PCDH12, PCNX2, HYDIN, DES, FOXO3, TEP1, FAM221A, MICA, MUC19, CACNB4, RDH5, FGFRL1, GPRC6A, IL17F, GLI3, KRT6C, FES, HGS
